Paper: PMC8734408
Gene lists read by software from the paper's tables and supplementary files (Rummagene). Names were converted to human gene symbols, whatever the organism studied; row order is not kept.

Column: jcav12p7266.nxml--Gene
Caption: (Thermo Fisher Scientific). RNA purity was detected by NanoDrop 2000 (Thermo Fisher, America). RNA (**1**)  The sequences of primersE2F2EEDEzh2MMP1MMP3MMP7MMP13MMP17PHF19TIMP1UBE2CZNF750SUZ12
Genes (12): E2F2, EED, MMP1, MMP13, MMP17, MMP3, MMP7, PHF19, SUZ12, TIMP1, UBE2C, ZNF750
